Source: Rummagene, which extracts columns of genes from supplementary tables. Genes are given as human symbols even where the study used another organism, and not in the table's order.

Genes (14): EOMES GAPDH GATA4 KLF4 LEFTY1 MIXL1 NANOG NODAL POU5F1 S1PR2 SNAI1 SOX2 TWIST1 ZEB1
Column: STEM-37-318-s006.docx-0-Gene
Caption: small interfering RNA (siRNA) for EDG5 was purchased from Dharmacon (M‐004253‐02‐0005; Supporting Information Table **S1**)  Supplement Table 1: XXX  Click here for additional data file

Paper: PMC6446721
